Paper: PMC10174694
Source: Rummagene, which extracts columns of genes from supplementary tables. Genes are given as human symbols even where the study used another organism, and not in the table's order.

Column: elife-83867-supp2.xlsx-Mutation_analysis-Gene
Caption: in HGSOC using an in-house tagged amplicon sequencing panel (Figure 1—figure supplement 3 and **Supplementary file 2**)  Mutation analysis of patient and PDO samples
Genes (8): BRCA1, BRCA2, BRIP1, CDK12, FANCM, NF1, RAD51B, TP53
